Paper: PMC8416549
Gene lists read by software from the paper's tables and supplementary files (Rummagene). Names were converted to human gene symbols, whatever the organism studied; row order is not kept.

Column: mmc4.xlsx-DEG-Unnamed_1
Caption: and 5 revealed enrichment in the Hallmark terms “IFN-α response” and “TNF signaling,” respectively (**Table S3**)  Table S3. Module marker gene list and function analysis from the scRNA-seq analyses cohort 1, related Figure 2B
Genes (439): PCNA NDUFB8 NKG7 SERBP1 ITGB7 MRFAP1L1 TRIM22 DYRK2 RPL4 LDHB KRCC1 CALR NASP ALOX5AP MT-ND3 API5 OASL MYOM2 KIR3DL2 STARD3NL ARF6 ZNF600 SMIM14 KLRG1 LPCAT1 ANKRD44 PLCB1 SH3BGRL3 CLSTN3 RPL39 IFITM3 TNFSF10 DNMT1 MX1 CD69 CD52 SH2D3C TENT5A FOSL2 HIPK2 VPS37B RESF1 MAP3K8 RGS2 YY1 LSP1 FGL2 RSAD2 OAS3 TENT5C PDE4D PARP14 HLA-DRA LCP2 RPS15A MBNL1 SLAMF6 PML CMC1 SSBP3 CAPZA1 CD226 FGFBP2 PLIN2 TEX14 ARHGAP25 H3-3B KLF2 DUT RORA ITGA6 RNF213 RPS26 LY6E CALM1 H2AZ1 ZFP36 PLSCR1 CDC42EP3 PRKX RPS19 SF1 PYHIN1 COX6C YPEL3 JUN HLA-A EPSTI1 MT-CO1 STK26 CCDC59 TIPARP SAMD3 IFI44L FOS ADAR IKZF2 DYNLL1 TXNIP PSMB2 HLA-DPB1 NPM1 CD38 ANXA5 IRAK1 BIN2 IGF2R RNF44 RPL21 PSMD4 GIMAP4 BST2 TMEM181 YWHAE PIM1 S100A11 EIF4EBP2 IL2RB SBDS SIPA1 LGALS3 MX2 PTP4A1 S1PR1 IFI6 NFATC2 SNRPD2 ATP1A1 SP110 CXCR4 TGFBR1 ATP2B4 EEF1A1 HBA1 NCOR2 VIM TRAPPC1 SLFN5 JAK1 GZMH COX6A1 FCRL6 GBP1 ERAP2 MORF4L1 EIF3I RPL37 SHFL HNRNPC PFN1 BTG2 IFIT3 PPP1CA ATP2B1 CD53 CYCS NLRP1 JARID2 PCBP1 RPS20 SERPINB1 HMGA1 KLRB1 GZMB LAP3 IVNS1ABP SMAP2 TAP2 GIMAP1 DDIT4 GAPDH S100A9 IFI16 ZFP36L1 KAT7 MT-ATP8 URM1 SLCO4C1 CTSB DENND2D DDX17 S100A8 C12orf75 PLP2 TSC22D3 TAGLN2 FTL APOBEC3C PRSS23 GNPTAB SH3BP5 PTBP1 RPL35 BLMH EIF2AK2 TUFM ZNF331 NSD3 CIRBP AIP MLF2 PSMC4 WDR43 CEMIP2 OAS2 MT2A JUNB RPS18 GIMAP7 MT-ND5 LRIF1 STAT1 HCLS1 ZFP36L2 CEBPB MAPK1IP1L TPI1 RCC2 CHST12 FAM53B SBK1 SSBP4 SNRPE PRDM1 CAST IRF1 TNFAIP3 MAPK1 NMUR1 STK38 RPL29 CD74 ITM2B SAMD9 IFI44 OSTF1 DDX60 OAS1 DTX3L CWC15 SH2D1B RBM38 EIF5A TUBA1B STMN1 PSMB1 RBM39 IL32 TMEM71 TFDP1 RPL3 PPDPF CX3CR1 LAIR2 LGALS9 TNFAIP8 EIF4H RAN HSPA8 ZCCHC2 CEP78 KLF3 CAP1 ENO1 RELA HLA-DRB1 FOSB PTPRE ANXA2 RPS4Y1 SUB1 SH2D1A EOMES RPL24 MRPL37 CST7 H1-10 FKBP5 CHCHD2 RBL2 PNRC1 SIGLEC7 GSTP1 ZBTB44 PTMA ODC1 CASP1 REL ACAP2 CPT1A MT-ND4 CBX3 MEGF9 HOPX CMKLR1 TCF25 SRRM2 JUND IFIH1 LFNG RPL18A RPS27 HMGB2 PDIA6 IER2 KIR2DL4 ANP32B HBB NHERF1 CD244 CCL3 CLDND1 MYBL1 NT5C3A UCP2 COTL1 EMP3 FCRL3 PTGER4 ACADVL NR4A2 SELL MT-CO3 GLRX CSRNP1 HDGF JAK3 UBA52 HLA-B ATP5PD FLI1 SLAMF7 YWHAZ EWSR1 PLEKHA1 IL18RAP TRMT112 MAT2B IRS2 SP100 SETD3 MT-ND4L TMEM258 MAST3 IFITM1 KIR2DS4 ALYREF CD160 SUMO3 HLA-DPA1 ADGRG1 PHF11 ISG15 TPP1 PTGDR SHISA5 LCK RPS14 IDI1 TGOLN2 DAB2 CNN2 CLK1 NCSTN CCL4 XBP1 ISG20 PIM2 EIF1 TRIM14 SORL1 POFUT4 RUNX3 TENT4B ZBP1 IRF7 NFKBIA MCM3 ATM JAZF1 HELZ2 HSP90AB1 AREG PMAIP1 BHLHE40 PAM TSPYL2 PPP1R15A FUS NUCLEOLIN CBX4 MRPL10 LGALS1 MRPL28 RASSF1 SLC1A5 HNRNPM GLIPR1 SNRPG ARID5B XAF1 PARP9 C1orf162 CXCR2 DUSP2 M6PR DUSP1 CDK2AP2 ZNF394 GIMAP6 RPS28 SAMD9L ACTR3 NUTF2 CCL5 HNRNPL PIK3R1 COPB2 ITPRIP ENC1 MT-CYB BAX BCLAF1 DDX5 HLA-C LBH EZH2 KLF6 RPL5 FBXO9 HBA2 PPM1K TAP1 FTH1 SNRPD1 S1PR5 WHAMM SSU72 B3GNT7

Column: mmc5.xlsx-DEG-Unnamed_1
Caption: for functional enrichment analysis and transcription factor (TF) and upstream ligand prediction (Figure 3D; **Table S4**)  Table S4. Module marker gene list, function analysis, and TF and ligand prediction from the scRNA-seq analyses cohort 1, related to Figure 3C
Genes (1104): HCST CCT4 CHD2 TMEM43 AHNAK HOXB2 TBX21 SLC2A3 EVI2B RCSD1 CDC16 MX2 DAD1 HNRNPC RPF1 UVRAG FUS PHACTR2 TUBA4A DDX24 HBA2 ELAVL1 SUB1 YTHDF3 CD3E LIMD2 IFIT1 LSG1 NAP1L1 LAIR2 DNMT1 RBM38 S100A4 ARF1 RPL4 RRAGA IFITM1 THUMPD1 TSC22D3 ATP5F1A CARD8 MT-ATP8 CREBRF RRM1 YPEL1 FOSL2 CEBPD U2AF2 PTPN6 JAZF1 POMP MT-ND3 IFI35 PRR5 CMIP CIRSR CAST NT5C TENT5A TPI1 GNLY CA5B HNRNPU TMEM71 CENPC XPO6 RNF145 HLA-A NPM1 CSF3R RPS3A CEMIP2 PAIP2 RPS11 TCP1 GTF2F1 IER5 EVL PDIA6 ITM2B C9orf78 ODC1 SNRPF METRNL SH3BGRL3 PLP2 TNRC6C FOSB ID2 FCMR PLEK BCLAF1 CD46 LMNB1 LAP3 RASSF4 HLA-E PARP9 GZMB CCNL1 HLA-DRA CNOT1 STK38 IFITM3 RPS6KA3 APBB1IP COX8A MRFAP1L1 RSRP1 GIMAP6 RPS26 B2M LYZ SPIN1 MAT2B TRAPPC1 ZNF600 RNF44 RPS19 SP110 PTMA ZMAT2 FLI1 TRAPPC12 TAP1 HMGA1 ETS1 RPL37 PCBP1 HLA-B JUND JAK1 EMP3 HDGF HMGN2 PRR13 TMEM258 PRKX CTSW HINT1 PDGFD PRKAR1A GAPDH DYNLL1 CSRNP1 EP300 CSGALNACT2 TPM3 RPL18 FTL PPP1R16B ACADVL PTPN22 PTP4A2 FAM8A1 PSMB1 POFUT4 MT-CYB JUNB S100A9 ANKRD13A EPC1 CIRBP ATM ITM2A IVNS1ABP COX6A1 HCLS1 MEGF9 SLC4A2 MYLIP NFIL3 HSPA5 MAST3 AZI2 RPL29 CD160 ITGAX PBXIP1 ABCA7 SMC4 CLIC1 PRF1 NDUFAB1 AP3S1 TIPARP APMAP RPL36 MIEF1 NCOR2 RPL28 SAMD9 DYNLT1 TIA1 COQ10B RIN3 RBM3 EEF1A1 NFATC2 ATP2B1 CCT8 HOPX ZNF451 MT2A ATP2B4 FOS EIF3I DNAJC13 LPAR6 THEMIS2 SERBP1 GSTP1 CFL1 IFI16 VPS4B CLSTN3 M6PR NHSL2 TOMM7 NLRC3 OASL MAPK1 SRRM2 PPP1R12A TPP1 IL27RA MRPL37 CALM1 PSMB9 ABI1 RPSA DNAJC9 SELL NFAT5 ATP5F1E TRIM56 EIF5A TGFBR3 PRDM1 PIM1 KIR2DL3 HBB ITGB7 YY1 HYCC2 ANXA5 TAGLN2 STMN1 ZRANB2 RNASET2 SNRPG LCP2 SCAMP2 LIX1L PMAIP1 CCDC59 HEXIM1 GSK3A FCER1G FURIN ORMDL2 MKI67 WAC TUFM RNF125 TRIM22 SH2D1A KLF2 CCDC47 PSMB4 PNPLA2 FAM199X HIPK2 LAIR1 KMT2E KIR2DL4 MRPL41 RASSF1 FCRL6 LGALS1 JUN SH2D3C SMAD7 PPP1R15A PLEKHA1 ACBD3 PLSCR1 KLF12 PYHIN1 MRPL34 PSMD11 TNFSF10 SPOCK2 GRAP2 IER2 SUCLG1 CYBA GDI2 ALYREF IL2RB GBP1 GSAP CPT1A PDE4A FBL WNK1 ATP5PD RAB2A SHISA5 SRRM1 PARP14 ZNF394 LMAN2 RPLP0 KAT7 IL18RAP ATP6V0E1 HUWE1 CD2 HMGB2 BUB3 MCL1 IFI44L GBP4 TXNDC11 ABRACL CST7 XRN1 GTF3C1 EXOSC6 TRIB2 SAMHD1 PTPN4 PSIP1 DUT S100A6 BTN3A2 PHF11 CMC1 TGOLN2 OFD1 UBA52 FGFBP2 KLRB1 CHST12 SYK PNRC1 R3HDM4 MAD2L2 TUBA1B CD226 MYADM SNX1 HBA1 DDX60 VAMP2 PAM RAB37 ERH KLF3 PRR5L CHMP1B CWC15 PEAK1 MAPRE2 RGS19 NFKB1 SAMD9L CBX4 RPS20 ZCCHC2 ZFP36 KLRF1 MSL2 EIF1 PML TUBB PRDX3 HADHA PDIA3 ENC1 CAP1 COTL1 DAB2 STARD3NL BLMH CARS1 SNX20 PAFAH2 ISG20 RABL6 PTGDS RAPGEF1 LGALS3 CD53 HLA-C CLINT1 XAF1 GNPTAB TNFAIP8 CCL5 EIF3G MYBL1 ZNF800 RTN4 SORL1 DUSP1 LPCAT1 UBE2D3 XBP1 GIMAP7 LGALS9 PHF12 EVI2A TRIM25 B3GNT7 EEF2 RPS3 IL16 SH2D2A MT-CO1 RIGI ARID5B EAPP KIR3DL2 SATB1 RPL35 PARVG DTX3L EZH2 ATP6AP1 N4BP1 SYAP1 RPL10 SYNE1 AKR1A1 ATP5MC1 IRF2BP2 SZRD1 ATP5IF1 MAPKAPK2 PSD4 CD8A RORA MTIF3 RAN GLRX NSRP1 RNF167 CBLL1 APH1A FEM1B ADD1 SNAP23 MBD5 PPM1L BBX CTSB PIP4K2A KRCC1 HLA-F TOP2B TMEM123 OAS1 CCDC12 KBTBD2 SDCBP SARAF SERPINB1 FGFR1OP2 TRIM14 RPL24 IRF1 TFDP1 RBM39 LBR KLRD1 SLC1A5 EIF2AK2 DDX17 C1QBP ISG15 LARS1 RPA2 PPP4C PTPRE EMB DCP1A CD247 ZEB2 RNF166 SRSF1 RPS28 WARS1 TGFB1 IFIH1 PRSS23 CDK13 CRYBG1 AKIRIN2 XYLT1 TBC1D10C TSPYL2 ARHGAP26 NKTR RPL21 ETNK1 RPL27A EOMES GNAS CD74 MT-ND5 SBDS STK17A TRMT112 H3-3B COPZ1 TSNAX SAMD3 ARPC5 YPEL3 MTA2 SSBP4 MCM7 USP28 ITGAM PRKACB ZNF430 MBP PSME2 FCGR3A MORF4L1 ADGRE5 IRS2 CASP1 ERP29 LDHA GZMK NDUFA1 CPQ ZNF107 ARHGAP30 MRPL28 ACAP2 RPS9 ATP6V0D1 SPON2 SP100 ARPC5L PAFAH1B2 CBX3 SIGLEC7 SLCO4C1 ERAP2 CLDND1 C12orf75 GZMM HMGN1 SLC38A2 ALDOA ECH1 RPS4Y1 FBXO9 CAPN2 LRIF1 SQSTM1 NME1 KDELR1 USP15 NHERF1 ATP5MC3 SBK1 SNRPD1 PCMTD2 APOBEC3C ENPP4 COPA SASH3 PSME3IP1 SEM1 BAZ1B ETF1 STK17B RPS15 GOLPH3 SKAP2 MKRN1 CASP4 RESF1 MCM3 CD55 MON1B ZNF831 ARHGAP15 SSBP3 MLC1 RGCC NCR1 SP140 ARID4A UCP2 RAP1B CMKLR1 TAP2 LRRFIP1 ARF6 KANSL2 C1orf162 TNFAIP3 RNF19A SEC11A GTF3A YPEL5 TMX4 TNK2 PPP1CA CREM COX6C UBE2R2 PPIA ACAP1 PTGER2 MYL12A ALOX5AP HLA-DRB1 WHAMM RGS3 SMARCE1 FCRL3 PPP2R5C ATP1B3 UBLCP1 MRPL33 AREG DDX50 MT-ATP6 ELL2 CERS2 RPS21 DOCK8 MCM4 TMED5 FAM53B LARP7 GLIPR1 SF1 SSU72 ITGA6 LYRM2 PSMD2 IFIT5 BCL9L PSMD4 SLAMF7 ROCK1 SF3B4 FIBP RNF138 S100A8 ATXN7 RPS23 CNN2 RTF1 DUSP2 STAT2 CXXC5 ITGA4 DENND2D GIMAP1 PYGO2 API5 TGFBR1 ANXA2 EIF3A BTG1 ZFP36L2 PTGER4 ACTR3 RPS15A SLC5A3 EIF2S2 ESYT2 IL7R CCL4L2 BCL11B WSB1 IRAK1 UBASH3B TECR CCNY SPIDR MBNL1 ST6GAL1 CCT5 WDR43 IFI6 XCL1 RPS4X RPL31 RAD23B TRIM38 NUCLEOLIN ATP6V1G1 CALR MAP7D1 CHCHD2 JARID2 SPTBN1 KLF6 HERC5 TMPO STMP1 CAMK1D HERC6 DCXR S1PR1 SLC25A3 RSRC2 MCUB SLF2 MKLN1 EFHD2 S1PR5 ANXA1 SRSF9 TRAF3IP3 CDC42EP3 MRPL54 PFDN5 RPL23 REL STK26 TENT5C RPL5 DHRS7 RPS16 IRF2 RPS27A IKBKE CXCR4 LNPEP PTMS DEF6 PSMC4 OSTF1 SLAMF6 GGA1 TOX MLF2 IFIT3 PLIN2 GPR171 SH2D1B IGF2R ZNF331 IFIT2 MACF1 TMEM181 DUSP23 ZBP1 NCSTN PHF20L1 MTSS1 GRN CAPZA1 RPL39 RAB11FIP1 EMD MT-ND4 COX5A KDM2A SDF2L1 SLC3A2 FAU TACC1 CCSER2 DDX3X SAT1 FAM117A TYMS CCNT1 PLCB1 PTGDR RNF149 HMGN3 MAP4K1 RPL18A NLRP1 RAP1A IL32 HELZ2 TENT4B VPS25 PPP1R15B FKBP5 HNRNPAB INSIG1 ARRDC3 RPL3 KLF9 ITPRIP PSMA4 VAMP5 PLAC8 BAX SELENOK PLEKHA2 TTC38 URM1 SSRP1 RPS14 DDX46 PKM SNRPD2 SMAP2 PDE4D NASP KIR2DL1 ACTG1 APRT GLCCI1 NAMPT EIF4H SMURF2 RPL32 MRPL10 DYRK2 RCC2 CX3CR1 DNAJB1 OSBPL8 PTBP1 MX1 BRD4 TBC1D10B PITPNM1 CLK1 HLA-DPA1 CDKN2D IKZF2 ADRM1 SYF2 ARHGEF3 SH3BP5 GBP5 CCND2 COMT HNRNPL LITAF SUN2 HNRNPF CD69 AIP TIGIT SIPA1L1 ATP5PF YWHAZ NOL4L PCGF5 ELF1 LCK DDIT4 MYO9B HCFC1 GTPBP4 BPTF HSPA8 CSTB OOEP UQCRQ POM121 LFNG S100A11 ARHGAP9 CD52 RPS18 ZFP36L1 ADGRG1 RNF213 RSAD2 TCIRG1 TBXAS1 RHOH TPT1 UBL3 RPL13 VPS37B KLRC1 DNTTIP2 DENND6A CYCS RAB5C GLS ARL4C NKG7 PSMA7 CDC25B YWHAE NR4A2 IRF2BPL PCIF1 ACTN4 IGFBP7 IKZF3 SERINC3 ACTR2 SIPA1 ANKRD44 HMOX2 LSP1 RUFY1 SLC25A5 IRF7 BHLHE40 BST2 FTH1 RHOC MT-ND4L EPSTI1 PPP3CC PPM1K H1-10 VCL SLFN5 PFN1 MSL1 PLAAT4 IFI44 GOLGA7 MAPK1IP1L OAS3 MYOM2 PCF11 ADAR LSM2 CDIPT PSAP RPL7 CXCR2 DAZAP2 SLC15A4 NOP58 NDUFB8 JAK3 SCLT1 CMPK2 CD38 NSD3 RHOBTB3 NFKBIA ISCU ARPC1B PIK3R1 ATP1A1 SERTAD2 NAP1L4 SNRK KLRG1 BRD2 RASGRP2 SUPT4H1 GALC RUNX3 B4GALT1 UBE2L6 NACA SMIM14 JMY ABHD17A SNRPE MEF2D EIF4B PARK7 LDHB LBH BAG5 RIPOR2 ZNF384 BTG2 CD244 RPS2 C21orf91 UBB GBA2 SERINC1 H2AZ1 EIF4EBP2 HLA-DPB1 RSF1 COMMD6 RELA RBL2 STARD7 TRAPPC2L FGL2 RPL7A NLRC5 SH3GLB1 ENO1 STAT1 TLE5 VCAN KIR2DS4 SHFL TNFSF12 EWSR1 NSD1 TESPA1 SYTL2 GOLGA4 ZNF91 PATL1 PPP1R18 DDX60L ARPC4 RPL37A PCNA PTP4A1 VIM ST3GAL1 HSH2D DOCK2 UGP2 AK2 LYAR PPDPF NMUR1 SPATS2L SLA2 PCMTD1 COPB2 ABLIM1 SELENOW NUTF2 BIN2 ARL6IP5 GSDMD APOBEC3G DDX5 TXNIP ITGAL NT5C3A SETD3 CDK2AP2 UBE2B CTSC PDCD4 ZC3H12A FYB1 GATAD2A THRAP3 ANP32B PRKCB MMP24OS TCF25 CEBPB ZBTB44 GZMH LAPTM5 GIMAP4 CERK HSPD1 SYNRG MT-CO3 AGTPBP1 TRA2B RNF19B ILK RGS2 CCL4 ANXA6 RPL10A IDI1 NCAM1 RPL11 CBLB SBNO1 CEP78 MGAT4A SEC14L1 KHDRBS1 ERICH1 PSMB2 LY6E CCL3 SUMO3 STOM APLP2 HNRNPM OAS2 TMED9 TSHZ1 MAP3K8 CARD16 ZKSCAN1 HSP90AB1 MRPS6 RPS27 PIM2 ARHGAP25 TEX14 CD300A LENG8 R3HDM2

Column: mmc5.xlsx-upstream_ligand_prediction-Unnamed_1
Genes (66): HMGB2 SECTM1 IFNB1 KNG1 IFNA13 IL1B POMC NLGN3 C5 SHH MANF IGF2 IFNA6 IL13 GDF2 IFNG IFNA7 APLN IFNE EGF IL22 NUCB2 HAS2 CSF2 IL21 GDF6 CXCL9 IFNA2 APP IGF1 AIMP1 IL15 LHB ICAM1 IFNA14 AGT XPNPEP2 CALR IL23A IL12A HLA-DRA HLA-A IL27 F2 IFNA16 SPP1 CADM1 PTPRC GAST IL2 IL17A IL12B PLG GPI IL10 CXCL8 LAMA2 JAG1 MIF IFNA1 TGFB2 IL17C IFNA4 GDF7 EBI3 BMP10

Column: mmc3.xlsx-Marker_for_selection-Unnamed_1
Caption: (scRNA-seq; 10,927 cells). NK subtypes defined by cluster marker expression and reference-based NK annotations (**Table S2**)  Table S2. Marker for NK selection and NK subtype marker gene list from the scRNA-seq analyses cohort 1, related to Figures 2A, 2C, 2D, and S2A
Genes (14): CD3E VCAN IL7R CD3D CD14 NCOR2 CCR7 CD8A LYZ MS4A7 FCER1A MS4A1 CST3 FCGR3A

Column: mmc3.xlsx-scRNA-seq_NK_signature-Unnamed_1
Genes (711): PPM1K ASL FCGR3A TNFRSF18 DDX24 POLR3GL RILPL2 TGIF1 RPL13 IFI16 ZBTB16 TAPBP FBXW11 RPS8 RGS2 RPLP1 HNRNPH1 LY6E MYL12A RBMS1 SOX4 CCL4L2 RPL12 CBLB MIDN SLC38A2 HSP90AA1 KLRC1 UBE2E3 KIF21A FBL CUTA PMAIP1 TNFSF10 ARHGEF2 TXN BTF3 HERC6 BTG1 RGCC ID2 S100A4 SSB SIPA1L1 RGS1 HSP90AB1 SNX10 RPL3 CRIP2 IFIT3 RPLP0 TMC8 FCER1G FOSB EVI2B LDHB KAT6B PSME4 S100A11 SLC25A36 CD164 ELF1 HMGN2 AHNAK EVI2A PDIA3 HMGCS1 SIGIRR ARL6IP4 RPL6 OGA ARID5B PCSK7 NECAP1 TLE3 HIPK2 TXNIP LMO4 TMEM14C BCL2 DUSP2 FNBP1 TRABD ANKRD36C PLAAT3 RNF125 TNFRSF9 TNFSF14 TGFBR2 HLA-DPB1 RASSF4 GRAMD1B CMIP CRTAM VIM RPL27 HSPH1 TMEM107 PSME1 RPL23 SPRY2 PTPN22 IFI6 DNAJA1 PPDPF NHSL2 MRPS6 DDB2 HSH2D TMEM123 CKLF ZNF331 SUGP2 CFAP20 PARP15 LGALS1 HAPLN3 COG3 NDUFA10 PER1 IFIT2 SDCBP SYTL1 RPS21 PPIB RPS5 ABHD3 BIN2 CASP8 OAS2 GABARAPL1 XCL2 STARD10 AGTRAP GSTK1 CD160 CHMP1B IL7R TFDP1 CTSW GOLGA8B GTF3C1 ARL6IP5 BCLAF1 MRPL18 RASSF1 NSMCE1 GIMAP4 GPBP1 ADD3 CNOT9 PTGER2 IKZF2 SAT1 NLRP1 RNF115 CCDC59 ZNF394 TIPARP CYCS LTB MACF1 PRKCB VMP1 TIPIN CDK6 RPS9 JUNB CD63 RNF149 CLIC3 GSTP1 HSPA6 H3-3A TCF7 NCR3 CACYBP PTGDR RAB5IF MIB2 CCNL1 GSAP TIAM1 LUC7L3 TMSB10 CCL5 ARPC4 BTG2 RPF1 CCNH PPP2CA HSPB1 OSTF1 ARHGDIB CD82 CA5B NR4A1 ABLIM1 TRA2A RPL19 YWHAZ HBA1 MCUB COTL1 RBMX LPXN HNRNPA2B1 GLUD1 RPL37 NFKBIA FEZ1 TRA2B SLA STX8 PTS NR4A3 PSME2 IL32 GPR82 CHD1 KLRB1 NCOA3 CRIP1 ATP5IF1 DNAJA4 RPL22 TBC1D10C CD72 MYADM DEK IFNAR2 CNOT1 GPR68 IFIH1 UTRN RPS4X SRSF7 NFAT5 DIP2A ARHGAP15 IFI27L2 APOBEC3C REV3L NFKBIZ SH3KBP1 RABGGTB HSPA4 PLEK RPL8 BUD31 A1BG TCP1 TSPO NR4A2 CREM RPS18 RPL36 SERPINH1 PCGF5 GADD45B RNF19A ARPC2 UCP2 SELENOH RPL5 ITGB2 CARD19 DEGS1 PRSS23 RPS6 GMFG SELPLG SLA2 CTSD RPL9 DDX39A OASL HSPA1B ATP1B3 ITGAM CTSC TPT1 TUBA4A RSL1D1 GNPTAB CSF2 YPEL5 ITM2C NCS1 HSPE1 GNAS C16orf54 ITM2B SCML1 NDFIP1 RBM25 FAM3C KLHL24 TSC22D3 PNN TNF CD37 XBP1 H1-10 BTN2A2 B4GALT5 SF3B5 RBM8A RIN3 MAPRE2 AHSA1 EGR2 PRDX1 TUBA1A C1QBP RPS27 RPS2 HSPD1 SNRPD1 CD38 ZC3HAV1 PTGDS FXYD5 REPIN1 ZNF90 ATG2A RPS23 DPP8 MIA3 ERN1 GBP2 RPS17 RBM39 H2AJ PARK7 SAP18 RASSF5 GNLY RPS12 FAM177A1 CAPG KDM6B TTC38 AIDA SH3BGRL RPL28 DNAJB4 DUSP4 FCRL6 LIMK2 ISG20 NOP10 CD2 ZAP70 HGSNAT CCDC85B CELF2 PPP2R2D IFRD1 MAFF IFITM2 GBP4 RNF213 IFI44 EEF1B2 TRAF3IP3 KLF2 CDC42EP3 GADD45A LYST DNAJB1 HMGN3 RBPJ PARP14 SAR1A HMGB2 BOLA2B IGF2R RPL11 SIPA1 UBC EIF4A2 CALM1 MYC GGNBP2 NKTR DDX3Y PLIN2 PTGER4 MIF RPL23A RPL32 FGFBP2 SQLE CST7 ARMCX3 CNR2 FOS RAMP1 OSER1 PPP1R14B FUS APOBEC3G ADGRE5 CLK1 ZFAND2A AKNA CCL3 SSR4 REL FKBP4 ZFP36L1 ANXA6 CHST12 PDK3 PTP4A1 RIPOR2 DDIT3 RPS25 RHOC CCR7 TNFRSF1B KLRD1 LST1 SELENOK ANKRD28 ZEB1 LIMD2 PTPRC SQSTM1 PTCH2 TSPYL2 RPS24 GZMM ITK CLDND1 EPG5 GPR183 TNIP1 KDM6A SLAMF7 PTGES3 TAGAP BNC2 WDR74 TESK1 TAGLN2 AMD1 FBXO3 MYOM2 MED10 NAA38 CD44 SKAP1 RALGAPA1 PDE4A OCIAD2 SON ARF1 MAP1LC3A MT-ND4L TYROBP NBEAL1 GCHFR EIF1 RSAD2 HELZ DDX60 BCL2L11 ICAM1 ZFAND5 TRANK1 DGKD ARPC3 MYLIP SF1 POLR2K LPIN2 LPP PTPN6 DRAP1 CHORDC1 RPL17 SH2D1B MYO1G MVD ZC3H12A HOPX CDK5RAP3 UBB PKN1 RSRC2 FYB1 BBLN BACH2 HNRNPDL ARF6 HSPA5 DDIT4 VAMP2 RNF138 SLC7A5 GZMH YWHAQ ACTB NFKBID CD8A CD69 PRDX2 CHMP4B SLC25A39 RPS10 H3-5 GIMAP7 SRGN CEP78 SERTAD1 CFL1 SELL CLEC2B SLC2A3 IFI44L SPON2 IDI1 GZMK PICALM CD226 PTPN7 DEDD2 NUCB2 STIP1 HSPA1A PPP1R15A FTH1 RPS15A RPL34 RALA SLC12A6 PHPT1 ALOX5AP TAF7 HCST IFITM3 IRF8 ACAP1 CLINT1 CCND3 CARD16 ARL4A KIR2DL3 IFIT1 DUSP1 RPS27A MYH9 PLAC8 DDX3X NFKB1 JUN EIF1AX CCNT1 ARPC5L ADAM17 MT2A SLC20A1 RAB8B RBM3 SPTBN1 XCL1 RNMT PLP2 RPL4 POFUT2 SPRY1 CCL4 PGAM1 RPS6KC1 MORF4L2 CIRBP EML4 CALM2 RPS13 SYNE1 CD52 H3-3B PDE4B APOL6 RELB TSPAN32 SH3BGRL3 MRPL14 JARID2 PELI1 FBXO11 FOXP1 GPR141 ZBTB20 DBF4 PRF1 PLCG2 POLR2G MOB4 RPS29 DYNLL1 SRSF5 RIGI CCL3L3 IKZF3 MDM4 TIGIT NKG7 CXCR4 ORAI2 ANXA1 C12orf57 RUNX3 CGAS IGFBP7 ACTN4 DOK2 AKAP13 RPL36A AGO2 NEU1 TTC14 PRSS57 IFNG RPL35 MX2 IRF1 RPL10A SEC61B LDHA RAP1GAP2 DDX5 NXT1 RSRP1 THAP2 LMNA HEXA RPL35A HIPK1 PRP4K VSIR RHOG PEAK1 SH2D2A FYN HSPA8 EIF2S2 PPP1R2 RPL24 OTULIN PIK3R1 CORO1A MCTP2 IDS CCT4 UFC1 CALR LDLR REX1BD IFITM1 TRIM22 MAP3K8 DNAJB6 PNISR RPS28 GAPDH TNIK SYPL1 ZFP36 PRKCH TSTD1 RPL18A RPS19 JUND PRNP RPL39 CSRNP1 RPL29 SERF2 SMCHD1 TGFB1 RASGRP2 POLR1F MPG FAM107B GZMA BCAS2 B3GNT7 TLE5 HES4 GFOD1 PFN1 GZMB SATB1 SIRT2 IQGAP1 SRSF3 SRPK2 RPL13A TMIGD2 HLA-E SYTL3 PSMA3 TRAPPC6A HLA-C HERC5 ISG15 CYBA PLAAT4

Column: mmc3.xlsx-DEG_by_subtype-Unnamed_1
Genes (891): ATAD2 PSMB7 ATG3 RNASEH2B ANP32A PSMD8 GUSB PLEK ARL6IP1 TUBA1C RPS5 PIK3R1 RPL19 TMEM258 EXOSC9 RPL26 UBA52 CDKN2C CENPE ATP5PB CENPK TC2N IL10RA EIF4A3 SNRPB IFI16 PREX1 MTHFD1 CNP HAT1 USP1 RPL13 SUB1 MAD2L2 HACD3 GPAA1 S100A9 NDUFB4 ERH TIMELESS ANXA2 HDAC1 FOSL2 ITGB2 NCOR2 TRIM14 TPGS2 NOP56 NDUFA1 PRC1 APEX1 LY6E PSMD4 NDUFA12 OAZ1 ZBTB7A RASA3 NONO CCDC59 SP100 ITGB3BP CCL4L2 XCL1 XRCC6 N4BP1 PXN PDCD4 ADRM1 KIF11 DKC1 TYMS TXNIP DRAP1 HLA-DPB1 POLE3 SLC25A39 CD38 POLR2L RTRAF YWHAE FKBP1A SELL RPL18A NFKBIA GDI2 NME1 CKS2 CLSPN CCDC167 EIF5B SBDS ACTB IFIT3 PRDX3 PSMA4 RPLP0 CS CHST12 MT-CO3 STAT1 PCLAF MRPS33 PRDX1 TXNDC17 GMPS TSC22D3 PSMB8 PLP2 RPS9 S100A6 COPS3 DHFR RPL11 CENPU TMSB10 EIF3I CSRP1 GBP1 SNX5 TXN PDIA6 EBP HCFC1R1 MT-ND3 ATAD5 ANP32E S1PR5 ATXN1 FCRL6 NCAPH RPA2 NPM1 CDK4 COX7B WHAMM COX8A MCM6 HLA-F TAP2 MLH1 SRSF3 MSH2 NDUFB1 APOL6 ITGAX CD69 CCL4 ISG20 TUBB4B KLF13 CHST2 JUN TRIM28 TRIM22 MT-ND1 CREM TNFAIP3 RPS18 ATP5MG HMGN2 KIFC1 ALOX5AP POMP RPS11 RHOA BHLHE40 RPSA EPSTI1 HIPK2 KHDRBS1 RPL13A RPL32 IFT25 DUSP1 ERGIC1 ILF2 RPL37A GZMB CENPH HLA-DPA1 SLC25A5 RPS17 TP53 PTMA DCXR BAZ1B COX5A DNAJC9 CBX4 RPS14 STOM B3GNT7 RPL39 RPS13 PHB2 TCF7 B4GALT1 RFC4 TNF RFC1 CMC1 CDT1 TIGIT RPA3 RPL35 FCGR3A CCL5 SGO2 MX1 AGK DDX3X HNRNPD KLRC1 CD96 PSMD2 MDH1 ROMO1 RPL30 HCFC1 SNRPA PTGDS SRSF2 LTB RPLP1 ZFP36L1 CX3CR1 SRSF7 MACROH2A1 PRSS23 ATP5F1B GLIPR2 POLE4 SERBP1 HNRNPA1 NRM FCER1G PAICS PMVK NDUFB9 MT-ND4L LSM5 DTX3L FOS COX6C SAMD9 EEF1B2 GSAP SAE1 MCMBP CIB1 OAS3 ASPM YWHAQ HINT1 DDX60L PRPF19 RPL35A PTTG1 EIF2S2 TAP1 IL18R1 NUCLEOLIN BANF1 H2AX CALR KIR2DS4 EIF5A SF3A2 KIR3DL2 LRP10 NDUFB6 CLASP1 PSIP1 BRD2 TPM4 CCL3 PPP1R18 PFN1 GLO1 ZFP36L2 SMAP2 ITGB1 CCL3L3 RPL7A ARHGDIA BTG2 CALM2 RIF1 TUBB HAUS1 VDAC3 VDAC2 IL32 EIF2AK2 CASP8AP2 FANCI SSR3 ADGRG1 RSAD2 ATP5PD IDH2 LSM3 MX2 RAB11A SLC25A36 HLA-B MRPS34 SMC3 DUSP2 RPS15A BZW2 HSPA5 CCT2 KLRC4-KLRK1 FLNA AP1S2 PRR5L ANXA5 H4C3 HNRNPC KIF20B SUPT16H TRA2B ENO1 CAPN2 TPI1 CCT6A CD160 NHP2 MGST3 PSMB1 IFITM3 ATP1A1 METAP2 MYOM2 NDUFB8 MCM4 SLC1A5 TOP2A NDUFS5 SMC6 SMS NDUFS6 CD226 PPDPF SRSF9 TCOF1 RACK1 SFXN1 PARP1 SOD1 PPP1R15A GABPB1 TK1 DTL MMADHC SNRPD3 LGALS1 H1-10 RPL22 ATP5F1C KLF2 RPL27 HNRNPA2B1 E2F1 PARP14 YEATS4 RPS28 NAA38 UQCRQ TMX1 POP7 FMNL1 FDPS JUND RPL34 EIF3E ZWILCH IER2 ABHD17A PNRC1 PSMA7 SAMD3 TFDP1 CSNK2B RANBP1 HSPD1 PNN RBM38 TCP1 RPLP2 RPA1 TKT NASP SPTBN1 METRNL HLA-DRA S100A11 EEF2 HMGB2 ALDOA NUTF2 C1QBP PSME2 PHF19 TENT5C YBX1 SATB1 RPL3 COX6A1 MATK MCM2 NOP58 HSH2D UBE2T HDGF H2AZ1 SPON2 IFIH1 RPS24 MIS18BP1 JPT1 BCLAF1 SSRP1 SKA2 MCM3 B2M SH2D1A DUT KDELR1 CDCA7 PKMYT1 UBE2N RPS19 RPL5 SP110 LIG1 CCT5 HELZ2 RBMX HMMR RPL10A UTP11 PARK7 LDHA NUSAP1 RSRP1 SLIRP SF3B4 ACTR3 RPL9 DBI RPL8 ARF1 CENPX CAMTA1 SLBP LSM4 ASF1B KPNB1 PA2G4 RBBP7 CALM3 VBP1 NDUFB11 CASP2 G3BP1 PPIA FBL SVIP KLF9 CD2 RPL37 U2AF2 NIBAN1 THOC7 HSPH1 SNRPD1 HNRNPUL1 COTL1 ABLIM1 TPX2 LDHB TMEM123 GATA3 RECQL KHSRP RBBP8 RPS6 PABPC1 IL7R RNF213 CST7 MTA2 COPB2 DEK SUZ12 NDUFAB1 TRAF5 TOPBP1 DDX24 H3-3B COXFA4 CYCS CNOT9 PRF1 H2AZ2 SH2D1B ACOT7 S100A4 NUDT5 RPL10 RPL29 SAMD1 RAN MRPL37 GGCT CKAP5 TMEM106C DNAJC21 RPS8 PRR11 PIM1 CHCHD2 SLFN5 RPS20 VIM NUCB2 ATP5PF PLSCR1 PSMB4 MRPL28 ELAVL1 SNRPG IFI44 SH2D2A NDUFA2 UBR7 ADAR HSPA8 CKAP2L CLTA PSMB9 CBLB ABCE1 SNRPE LRRC59 NAP1L1 EMP3 TFRC LMNB1 RPS2 SIVA1 MRPL57 TNFRSF1B PFDN6 PTGER4 RPL23A THEMIS2 EOMES RPL4 IFI6 GAPDH RPS23 RPS27 NUCKS1 SSBP1 SFPQ RBCK1 RPS7 TAF15 ATP5F1A WEE1 BACH2 PGK1 TTC38 TMBIM6 CARHSP1 STK17A TUFM BRI3BP DPM2 MAZ PRKDC SRSF1 IL2RB FGFBP2 ID2 PDIA4 RPL23 RAD51AP1 SPATS2L MAP3K8 HNRNPA3 IPO5 IFI44L PSMD1 LRRCC1 PTBP1 GNAS SLC38A1 PKM CDK2 VDAC1 UFD1 GZMK HNRNPAB HSD17B10 RPS21 HNRNPR RDX RBBP4 CYBA RSL1D1 APMAP SHFL RPS3 OAS1 TCF19 KIF22 PPIF SNRPD2 CEP55 CHMP1B NDUFB10 ZWINT PARP9 CDC25B ISG15 YWHAH CAPZA1 TMPO ATP5F1E MT2A RRM2 CHTF8 PSMD11 MAD2L1 RPL14 MRPL3 SMC4 NCAPD2 NDUFB3 DSN1 ATP5MC1 HLA-A RAD51 TUBA1B UNG PRDM1 XCL2 ABRACL REL RBX1 CBX5 RPL18 CCT4 LSM2 STAT2 DNMT1 TFAM PCNA BST2 ITGA4 CBX3 SLC25A3 NUDT21 AREG ATP5IF1 RPL7 CCT3 PPM1G XRCC5 KIR2DL1 WDR43 KIR2DL4 HPRT1 OGT PDHA1 GSTO1 RPL24 ATP5MF PSAP SRGN SLA NUDT1 CFL1 IRF7 AK2 MBP CAPN15 PSMB2 SORL1 CXXC5 MKI67 POLD3 LBR ATP1B3 SPOCK2 SYNRG GNG5 CYB5B ALYREF LGALS9 RPS29 ITGB7 FEN1 PPP1CA PSMA3 NDUFA6 KLRB1 SDF2L1 SRP54 CD44 MRPL52 ACTG1 ERP29 HSP90AA1 CHAF1A RPS16 UBE2L6 IL12RB2 EIF3G RPS27A UBE2A CD247 LPCAT1 BUB3 HNRNPF SHISA5 DHX9 PHF11 SEM1 MZT2B SNRPF NR4A2 SNRPC GSN GZMH CLNS1A OAS2 CLDND1 BLMH COX6B1 GPI RPL27A SUSD6 RPL28 HMGN1 TCIRG1 BTG1 MCUB CDCA4 ZCCHC2 XAF1 RPS26 DHX15 PPP1CC SMC1A S100A10 OXNAD1 SPTSSB RPL12 TAGLN2 GMNN RGS10 ZBTB38 RPS4X DAZAP1 KLF6 CD7 RFWD3 NLRC5 BAZ2B BIRC5 GINS2 HMGA1 ODC1 RNF19A HMGB1 SAMD9L RHOB XPO1 NCAPG TBC1D10B NUP210 CDK2AP2 GZMM PSMC3 EZH2 EWSR1 PDIA3 NUP50 HELLS CHEK1 GSTP1 RAD23A RCC2 RAD23B RPL36 TPT1 RPS25 SRSF10 CCT8 SET SDCBP RPL31 TALDO1 NKG7 ANAPC11 PPA1 PSMG2 CD55 WDR76 RRM1 MRPL18 CNN2 PTGES3 MCM7 GAS7 SLC2A3 FBXO5 C1orf162 CD3E MCM5 BRCA1 ATP5MC3 CENPF CD52 RPS12 MLEC UBA2 MRPL51 ZBP1 FAM111B RTN3 SMC2 CACYBP HSP90AB1 MCL1 PSMD14 FXYD5 DDIT4 PHACTR2 LBH GPRIN3 ARPC5L ADGRE5 HLA-DRB1 PPM1K SYNCRIP NSD2 FASLG MAPK1IP1L NCAM1 RAD21 ITPRIP CALM1 EEF1A1 FAM53B UQCRH PSMB3 HNRNPU ARPC5 ATP5MC2 RPS3A RPL38 PNP EIF1 SUMO3 UQCR10 STMN1 STK17B RRBP1 DENND11 SHMT2 SLC3A2 VRK1 DDX39A AP1G2 NOP53 PRDX2 COPE CD74 MAGOH RFC3 MTCH2 ANP32B WSB1 PSMB6 PTGDR
